Paper: PMC7048090
Gene lists read by software from the paper's tables and supplementary files (Rummagene). Names were converted to human gene symbols, whatever the organism studied; row order is not kept.

Column: 13045_2020_849_MOESM1_ESM.docx-0-Target_Gene
Caption: associations in cancers. The current version contains 8233 entries involved in 5568 ncRNAs and **1**  Additional file 1: Table S1. Summary of the top 5 ncRNAs with references for most common 10 drugs. Table S2. Summary of cancers associated with ncRNAs
Genes (31): APAF1, BAK1, BCL2, BCL2L11, BMI1, BNIP2, BRCA1, CCNG2, CD274, CD44, CYLD, DCK, DKK1, E2F3, EIF4E, EZH2, IGF1R, KIT, MAP2K1, NFIX, PDCD4, PTEN, SDC2, SLAIN1, SMO, SOX4, TFAM, TPD52, TUBB3, VEGFA, ZEB1
